Paper: PMC3607218
Source: Rummagene, which extracts columns of genes from supplementary tables. Genes are given as human symbols even where the study used another organism, and not in the table's order.

Column: mmc1.xls-STAT5_H3Y41ph_genes-Unnamed_3
Caption: of our newly generated STAT5 ChIP-seq data set identified 676 high-confidence STAT5 binding sites (**Table S1**)  Table S1. Genes Marked with H3Y41ph/STAT5 and Blanketing Analysis with H3Y41ph and H3K4me3, Related to Figures 1, 2, and 3This excel table contains a list of all the genes marked by H3Y41ph, STAT5, and both together in HEL cells. It also contains a list of the top H3Y41ph blanketed genes and control analyses performed with H3K4me3 to discern if “blanketing” pattern observed with H3Y41ph was also seen with H3K4me3
Genes (872): ABCG1 ABHD16A ABHD2 ACBD5 ACER2 ACHE ACTG1 ACTN4 ACTR1A ACTR1B ACY3 ACYP2 ADAM23 ADAMTS14 ADARB1 ADGB ADGRD1 ADGRL1 AFF3 AGO1 AGO2 AHI1 AHRR AIP AKAP8 AMOTL1 ANG ANK1 ANKRD11 ANKRD13D ANKRD30BL ANKRD34A ANKRD55 ANPEP AP3S2 AP4S1 APBA2 APLP2 APOL4 ARCN1 ARHGDIA ARID1B ARID3B ARL15 ARL17B ARL8B ASAP2 ASAP3 ASXL1 ATAD5 ATF7 ATG16L2 ATP11A ATP1A3 ATP8A1 B4GALT2 BAGE BARHL2 BBC3 BCL2L1 BCL3 BCL6 BCL7A BHLHE40 BICD2 BLOC1S3 BMP8A BNC2 BOK BOLA2 BRCA2 BRD2 BRD4 BTBD8 BTG2 BTN2A1 BTN3A2 C14orf93 C1orf159 C1orf216 C2orf80 CADM3 CAMKMT CAPN10 CARMIL1 CASS4 CBFA2T3 CBX4 CCDC127 CCDC141 CCDC25 CCDC28A CCDC57 CCDC97 CCN2 CCND3 CCNE2 CCR2 CCT2 CD4 CD46 CD68 CDC27 CDC37 CDH23 CDK11B CDK2AP2 CDKN2AIP CELF2 CEP85L CFAP126 CFAP298 CFLAR CHRFAM7A CHST14 CHSY1 CIRBP CISH CITED2 CKMT1B CLASP1 CLCN6 CLDN19 CLDND2 CLEC16A CLEC18A CLK3 CLPTM1L CLSPN CMTM3 CMTM5 CNTLN CNTN2 COA6 COL18A1 COL23A1 COMMD3 COQ8B COX10 CPEB4 CPNE5 CPNE7 CPZ CR1L CRADD CRTC1 CRTC3 CSK CT45A1 CTDSPL CUBN CUL4A CUL9 CXXC5 CYB5R4 DAO DDAH2 DDX23 DDX54 DEFB104B DENND3 DEPTOR DGLUCY DHFR DHX34 DIP2A DISP2 DLGAP1 DLGAP3 DLX2 DMAP1 DMTN DNAJB1 DNAJB8 DNALI1 DNM2 DNMT1 DNMT3B DOCK3 DOCK6 DOK1 DONSON DOT1L DPAGT1 DPP9 DUSP14 DUSP5 DUX4 E2F3 EBNA1BP2 ECE1 ECH1 EEF1A1 EGFL7 EGR1 EHBP1 EIF3G EIF4B EIF4EBP1 EIPR1 ELOF1 EME1 EMILIN2 ENO1 ENOX2 ENTPD2 EPS8L3 ERI3 ERICH1 ERLIN1 ERLIN2 ESYT1 ETS1 ETV2 EVA1C F2R F2RL3 FAH FAHD2A FAM13B FAM181B FAM193A FAN1 FAT4 FBLN2 FBRSL1 FBXL12 FBXL14 FBXO31 FBXO42 FBXO48 FCGBP FCGR3B FER1L6 FEV FGD2 FHL3 FLI1 FMNL1 FOXD4L1 FOXJ3 FREM1 FRG1 FRG2C FRMD8 FTCD FURIN GAPDH GATA2 GATAD2A GATD3 GDF15 GDPD1 GEMIN4 GFI1B GGA3 GGTLC1 GLDC GLIS2 GMPPB GNAI2 GNE GOLGA6B GOLGA6L6 GOLGA8A GOLGA8B GP6 GPAT4 GPATCH3 GPR39 GRAMD1A GRIK3 GRK2 GSR GSTO1 GTF2F1 H2AC19 H2AC6 H2AC8 H2BC11 H2BC13 H2BC14 H2BC26 H2BC3 H2BC5 H2BC9 H3-5 H3C1 H3C10 H3C15 H3C8 H4C11 H4C15 HACL2 HBA2 HDAC7 HDC HDGF HELB HELZ2 HEXIM1 HHIPL2 HIP1R HIVEP2 HIVEP3 HJV HM13 HMGN4 HNRNPA2B1 HS3ST3B1 HSF2BP HSPA1A HSPA5 HSPA6 HYLS1 HYOU1 HYPK ICAM3 ICAM4 ICAM5 ID1 IER2 IER5 IFFO2 IFI16 IFITM2 IFNAR1 IGDCC4 IGSF21 IGSF3 IGSF9 IL15 IL16 IL2RA IL33 ILF3 IMP3 INKA1 INPP5D INSR INTS10 IQSEC1 IQSEC3 IRF2BP2 IRF8 IRF9 ISG15 ISOC2 ITFG2 ITGA4 ITGB2 ITPR1 ITPR2 IVNS1ABP JAK2 JRK KATNAL2 KAZALD1 KCNJ1 KCNK5 KCNN1 KCNQ4 KDM2B KDM4B KDM4C KEAP1 KHDRBS2 KIAA0825 KIAA1586 KIF1B KIF5C KIF7 KLC4 KLHL32 KLHL5 KRI1 KRT79 KSR1 LAIR1 LAMTOR2 LAPTM4B LAPTM5 LASP1 LCP2 LDB1 LGALS3BP LHX4 LIF LIMS1 LIN37 LINGO3 LINS1 LIPC LMTK3 LONP1 LOXL3 LPA LPIN1 LRP8 LRPPRC LRRC32 LRRC37A LRRC75A LRRC8B LRRK1 LRRN2 LSS LTA4H LTB LTBP4 LYN MAFA MAN2A2 MANF MAP2K7 MAP3K4 MAP4K3 MAP7D1 MAPK8IP1 MAPKBP1 MAPRE3 MARCKSL1 MAZ MBOAT2 MCTP2 MED29 MED8 MEGF11 MEGF6 METTL25B METTL26 MFN2 MFSD2A MFSD2B MGAT4B MIDN MIF4GD MIIP MINK1 MIS18A MLANA MLLT3 MMEL1 MOB3C MPI MPP3 MPZL3 MROH1 MROH6 MRPL24 MRPL43 MRPL53 MRPS11 MSI2 MSTO1 MTSS1 MUC4 MUC6 MYB MYC MYH9 MYO7A NAA35 NAAA NABP1 NACA NAV1 NBEAL2 NBPF1 NBPF15 NBPF20 NBPF4 NCAM2 NCAPG2 NCDN NCLN NCOR2 NDUFB6 NDUFS5 NDUFS7 NECAP2 NEIL1 NEK6 NELFA NEURL1B NFATC1 NFE2L1 NFIB NOD2 NOL4L NOTCH2 NOTCH3 NPIPB3 NPLOC4 NR0B2 NR2F2 NR2F6 NRGN NSUN4 NT5C1A NTM NUCB1 NUDT18 NUFIP1 NUMA1 NXN OAF OBSCN OPRL1 OR10G4 OR11H12 OR2W3 OR4F3 OR4F5 OSCP1 OTUD5 OXNAD1 PARG PBX1 PCBD2 PCBP3 PCNT PCSK6 PCTP PDCD11 PDCD6 PDE12 PDE2A PDE4A PDE4DIP PDE9A PDXK PDZK1IP1 PDZRN4 PEAR1 PECAM1 PEX14 PGAM1 PGAP3 PGS1 PHACTR2 PHB2 PHLDB1 PHOSPHO1 PIF1 PIK3CD PIM1 PIM2 PIP5K1C PITPNM2 PKD1 PKDCC PKIB PKN1 PLCB2 PLCXD1 PLEC PLEKHF1 PLEKHG1 PLEKHO2 PLGRKT PLK3 PLPP2 PMF1 PMP22 PNPLA6 POC1A POFUT2 POFUT3 POLB POLG POLR2H POTEA POTEF POTEG PPARD PPCDC PPHLN1 PPID PPIH PPIP5K1 PPME1 PPT1 PPT2 PRDM10 PRDM7 PRKD2 PRKN PRMT2 PRMT5 PROSER2 PRRC2A PRTFDC1 PSIP1 PSMB10 PSMB2 PSMB3 PSMB8 PSMD14 PTBP1 PTCH2 PTGER3 PTGER4 PTPN23 PTPN6 PTPRN2 PTTG1IP PUF60 RAB11A RAB11FIP3 RAB26 RAB31 RAB37 RAB5IF RAD9A RAPGEF6 RARA RAVER1 RBBP4 RBM20 RBM4 RCC2 RCL1 RDH10 RDX RECQL5 RFX3 RGPD1 RHEBL1 RHOH RIMBP3 RIPK2 RIPOR2 RLN2 RNF167 RNF220 RNF44 RP1 RPH3AL RPL27A RPL28 RPL5 RPLP0 RPS14 RPS17 RPS3 RPS8 RTBDN RTEL1 RTL4 RTN4 RUMY2 RUNX1 S100P SACM1L SAMD12 SAMD13 SAMSN1 SATB2 SAXO1 SAXO2 SCAMP2 SCAMP3 SCAND1 SCAND3 SCN9A SCRT2 SCYL1 SEC16A SELPLG SEMA7A SEPTIN5 SEPTIN9 SF3A3 SFT2D1 SFTPA2 SGMS1 SH2B3 SH3BP2 SH3BP5L SHANK1 SHF SIK1 SIL1 SIRT3 SKI SKOR1 SLBP SLC10A7 SLC11A1 SLC12A8 SLC20A2 SLC24A2 SLC25A10 SLC27A2 SLC2A1 SLC30A6 SLC37A1 SLC48A1 SLC7A2 SLC7A5 SLX9 SMAD6 SMARCA2 SMARCA4 SMIM11 SNAPC3 SNTG2 SNX22 SOBP SOCS1 SOCS2 SOD2 SPATC1L SPG21 SPIDR SPOCD1 SRF SRSF7 SSBP3 SSBP4 SSH3 ST3GAL1 ST3GAL3 ST3GAL4 ST6GALNAC5 STARD3NL STAT3 STAT4 STAT5A STK40 STON2 STPG4 STRC STRN4 STXBP1 SUGP2 SULT1A3 SUN5 SURF1 SYNE3 SYNJ2 SYT2 TAF4 TAGLN2 TAL1 TARS3 TBC1D21 TBC1D3B TBKBP1 TBL1X TBPL1 TCAF2 TCF3 TECR TESK2 TFDP1 TFF3 TFRC TGFBR1 TGIF2 THAP4 TIMM17A TIMM50 TIMM8B TIPIN TMBIM6 TMC6 TMC8 TMCO4 TMCO6 TMEM106A TMEM259 TMEM267 TMEM44 TMEM45B TMEM53 TMPO TNFRSF10A TNK2 TNP1 TNPO2 TOMM6 TOP3B TOR1AIP1 TOR1AIP2 TPM3 TREH TREML2 TRIB1 TRIM25 TRIM27 TRIM41 TRIM52 TRIM58 TRIM8 TRPM2 TSLIG3B TSPAN14 TSPAN32 TSPAN9 TSPEAR TTC32 TTC39B TUBA3C TXNRD1 UBAC1 UBASH3B UBE2K ULBP1 UNC13D UNC93B1 UPF1 URB1 USP14 USP15 USP17L2 USP18 USP2 USP24 USP48 UXS1 VAMP3 VASP VAV1 VAV3 VMP1 VPS18 VPS25 VWA1 WBP1 WBP2 WDR1 WDR25 WDR4 WDTC1 WLS WNT11 XYLT2 YBEY YDJC YIPF4 YWHAE ZBTB40 ZBTB7B ZC3H11A ZDHHC14 ZFAT ZFP36L2 ZFPM1 ZFYVE21 ZHX2 ZMIZ1 ZMPSTE24 ZMYND8 ZNF184 ZNF24 ZNF302 ZNF345 ZNF497 ZNF513 ZNF519 ZNF551 ZNF566 ZNF569 ZNF587 ZNF644 ZNF684 ZNF710 ZNF875 ZNRF1 ZSCAN31

Column: mmc1.xls-Blanketing_gene_analysis-Database
Genes (43): AK3 ANK1 AQP7 B4GALT2 BCL2L1 C1orf216 CCND3 CLEC18A CLK3 CSF3R DDX39A EEF2 EGFL7 EGR1 FREM1 GATA2 GOLGA6B GOLGA6L6 HACL2 IER2 IMPDH2 LDB1 MRPS15 MYC NBPF1 P2RY11 PPAN PPAN-P2RY11 PTPN6 PTTG1IP RCL1 RPL13A RPL28 RPS8 SEMA7A SFPQ SH2B3 STK40 TAL1 TBC1D3B TIE1 TUBA1B ZFPM1

Column: mmc2.xls-Sheet1-Gene_name
Caption: clearly demonstrate that the majority of H3Y41ph is independent of STAT5 (Tables S1 and **S2**)  Table S2. Relationship between Genes Blanketed with H3Y41ph and STAT5 Binding, Related to Figure 3This excel table lists the top 100 genes marked by H3Y41ph and whose expression is significantly downregulated following JAK2 inhibition. Each gene is also annotated for STAT5 binding within 50 Kb of the JAK2 responsive gene
Genes (96): ABCC4 ABHD2 ACTG1 ADRM1 ANK1 ARHGEF2 BCL2L1 CBFA2T3 CCND3 COL18A1 DDX39A E2F1 EGFL7 EIF2S2 EIF5A ENC1 ESAM ETS1 FASN FTSJ3 GATA1 GFI1B GNL3 GP1BA GSE1 HM13 HMBS HSPA5 HSPA8 IGFBP5 ITGA4 ITGA5 KCNK5 LRRC32 LTBR LYL1 MAPRE1 MCM7 MID1IP1 MUS81 MYC MYL4 NACA NASP NAXE NFE2 NFIB NRROS NUCLEOLIN NUP62 P2RY11 PEX10 PFN1 PIM1 PLEK PLK3 PNKD PPAN PPIF PSMA7 PTPN7 PUM3 PUSL1 PYCR2 RASSF1 RBM12 RCC2 RCL1 RUNX1 SAMSN1 SEMA7A SFPQ SLC19A1 SLC1A5 SLC35B2 SRPRA SRSF3 SSBP4 STAR SUMO3 TAGLN2 TAL1 TLCD1 TMBIM1 TNF TOE1 TRIB1 TRIM8 TXLNA U2AF1 U2AF2 UBE2G2 UROD WDR4 ZNF692 ZYX
